Paper: PMC12086070
Gene lists read by software from the paper's tables and supplementary files (Rummagene). Names were converted to human gene symbols, whatever the organism studied; row order is not kept.

Column: fendo-16-1499866.nxml-Table_1-Gene_name; Table1.docx-4-Gene; Table1.docx-5-Gene
Genes (5): PTPRO, AP5B1, CUBN, UMOD, TENM2
